Paper: PMC8061419
Source: Rummagene, which extracts columns of genes from supplementary tables. Genes are given as human symbols even where the study used another organism, and not in the table's order.

Column: fonc-11-655861.nxml--Gene
Caption: mentioned cDNA was then performed. The primers used in this paper were as follows (**Table 1**)  Primers of real-time PCR invovled in this studyDDCTHDRD5GLUT1HK2LDHAPKMGPI1PFKLALDOATPI1GAPDHPGK2PGAM2ENO1PDK1c-MycHIF-1α18S
Genes (17): TPI1, ENO1, PKM, SLC2A1, PIGQ, PGK2, DDC, DRD5, TH, LDHA, HK2, GAPDH, PFKL, PGAM2, PDK1, MYC, ALDOA
